Source: Rummagene, which extracts columns of genes from supplementary tables. Genes are given as human symbols even where the study used another organism, and not in the table's order.

Genes (32): CAND1, PTEN, PELI1, MAP3K2, IPO7, CLEC2D, YWHAZ, LY75, NLRP3, INTS6, CASP3, CAPRIN2, NLK, CLIP1, KDM4B, CDH1, OTUD1, WIF1, SCRN1, ZNF451, SP100, BIRC6, APC, CXCL11, BACH1, FBXW9, PDE7A, MICB, NAA30, DAZAP2, TOMM22, GUF1
Column: v1.xml-Table_2-Cellular_target

Paper: PMC5685189
